Paper: PMC8072032
Gene lists read by software from the paper's tables and supplementary files (Rummagene). Names were converted to human gene symbols, whatever the organism studied; row order is not kept.

Column: main.nxml--Gene_Symbol
Caption: and LRP1, remained unchanged and was found to be downregulated for VLDLR and LRP4 (**Table 1**)  Expression Profile of Low-Density Lipoprotein Receptor Family in zfPGCs Cultured for 10 DaysLR11 (SORL1)LRP1BLRP3LRP2 (Megalin)LRP6LRP8 (APOER2)LRP1VLDLRLRP4 (MEGF7)
Genes (5): LRP1, LRP1B, LRP3, LRP6, VLDLR
